Source: Rummagene, which extracts columns of genes from supplementary tables. Genes are given as human symbols even where the study used another organism, and not in the table's order.

Genes (908): ABCA2, ABCF1, ABCF2, ABCG2, ABHD10, ABHD11, ABR, ACADSB, ACAN, ACAT1, ACO2, ACOT1, ACOT7, ACOT9, ACP2, ACSF3, ACTN2, ACTR3B, ACYP1, ADA2, ADAM11, ADAM23, ADAP1, ADCY1, ADD2, ADGRG1, ADGRL2, AFG2A, AFG3L2, AGAP1, AGFG2, AGO2, AGPAT4, AK5, AKAP12, AKAP5, AKT3, ALDH4A1, ALDH5A1, ALG6, ALYREF, AMPH, ANAPC2, ANK2, ANK3, ANKFY1, ANKRD13A, ANKRD44, ANKS1B, ANXA5, AP2A1, AP2A2, AP2B1, AP2M1, AP3B2, AP3M2, AP3S1, AP5Z1, APBB1, AQP1, ARAF, ARF1, ARFGEF3, ARHGAP44, ARHGEF26, ARHGEF40, ARL6IP1, ARRB1, ASH1L, ATCAY, ATL1, ATP11A, ATP1A1, ATP1A3, ATP1B1, ATP2B3, ATP2B4, ATP5F1A, ATP5F1B, ATP5F1C, ATP5IF1, ATP5MF, ATP5MG, ATP5MK, ATP5PB, ATP5PD, ATP5PO, ATP6AP1, ATP6V0A1, ATP6V0C, ATP6V0D1, ATP6V1A, ATP6V1B2, ATP6V1C1, ATP6V1D, ATP6V1E1, ATP6V1G2, ATP6V1H, ATP8A1, ATP8A2, ATP9A, AUH, BAIAP2, BAX, BBOX1, BCAP31, BCAS3, BCHE, BDH1, BIN1, BLM, BLVRB, BMP1, BPGM, BRAP, BSN, BTN3A1, BZW1, C1QBP, C2CD5, C2orf69, C2orf72, C8orf33, CA4, CACNA2D1, CACNB4, CACNG3, CADM3, CALB2, CAMK1D, CAMK2A, CAMK2B, CAMKK1, CAMKV, CANX, CARHSP1, CARMIL2, CASC3, CAT, CBFB, CBX3, CCDC127, CCDC177, CCDC47, CCM2, CCNY, CCPG1, CD47, CDC16, CDK4, CDKN2A, CDKN2C, CELF4, CEP170B, CGGBP1, CHCHD6, CHGA, CIAPIN1, CISD1, CIT, CKMT1A, CLDN11, CLIP2, CLSTN3, CLTA, CLTB, CLTC, CNIH2, CNN3, CNPY2, CNR1, CNTN1, CNTNAP1, CNTNAP2, COG3, COG5, COG8, COMMD4, COMMD8, COMMD9, COPB1, COPB2, COPG2, COQ10B, COXFA4, CPE, CPLX1, CPLX2, CPNE6, CPNE7, CRACDL, CRIP2, CRTAC1, CRYM, CRYZL1, CS, CTCF, CTPS2, CUL2, CXXC1, CYFIP2, CYP20A1, DAAM1, DARS1, DCST1, DCTPP1, DDHD2, DDR1, DDX39A, DDX3X, DHODH, DHRS1, DHRS7, DIP2C, DIPK2A, DIRAS1, DIRAS2, DLG1, DLG2, DLG4, DMXL1, DMXL2, DNAJA4, DNAJB2, DNAJB4, DNAJB6, DNAJC6, DNM1, DNM1L, DNM3, DOLPP1, DPP10, DPY19L1, DPYSL2, DPYSL5, DRAP1, DYNC1I1, EARS2, ECHS1, EDIL3, EDNRB, EEF1D, EFNA3, EFNB1, EGLN1, EHD3, EIF2S3, EIF4A1, EIF4G1, EIF4G2, EIF5A, EIF5B, ELAPOR1, EMC1, EML4, ENO2, EPB41L3, EPHA4, EPS15L1, ERAP1, ERBIN, ERC2, ERGIC3, ERP44, EXTL3, FABP3, FAHD2A, FAM3C, FASTKD5, FBXO30, FBXO41, FECH, FEZ2, FH, FHL2, FKBP10, FKBP15, FKBP1B, FKBP8, FNBP1L, FNTA, FOXK1, FRMD4A, FRY, FSD1L, FUBP3, FUNDC2, FXYD7, GABBR1, GABBR2, GABRA1, GABRB1, GABRG1, GAD1, GAD2, GALE, GANAB, GAS7, GDA, GDAP1, GFRA2, GLDC, GLS, GNAI1, GNAI3, GNAO1, GNAZ, GNB1, GNB2, GNB4, GNB5, GNG13, GNG2, GNG3, GNG4, GOLGA5, GOT1, GOT2, GPC1, GPD1L, GPHRB, GPR158, GPR17, GPRIN1, GPX4, GRIA1, GRIA2, GRIN1, GRK2, GRM2, GRM3, GRM7, GSK3A, GSKIP, GUCY1A1, GUCY1B1, HAGH, HAPLN1, HAUS3, HBA1, HBB, HBD, HBG2, HBZ, HECW2, HERPUD2, HIBADH, HIP1, HK1, HNMT, HNRNPLL, HOMER1, HOMER3, HOOK2, HPCA, HPCAL4, HPRT1, HPS6, HRAS, HS2ST1, HSD17B12, HSPA12A, HVCN1, HYCC2, HYOU1, IARS1, ICAM5, IDH1, IDH3A, IDH3B, IDH3G, IDS, IER3IP1, IGF2BP3, IGSF21, IGSF8, INPP4A, INPP5A, INPP5D, IPO7, IPO8, IQSEC1, IRF2BPL, ITGAV, ITGB8, ITPA, ITPR1, ITPR2, IVNS1ABP, JAG1, JCHAIN, JPH2, KATNAL1, KCNA2, KCNAB2, KCTD16, KDSR, KIAA0513, KIAA1217, KIAA1549L, KIF2A, KTN1, L1CAM, L1TD1, LGSN, LIMA1, LINGO1, LIPA, LMBRD2, LRP1, LRP8, LRPAP1, LRPPRC, LRRC57, LRRC8B, LSM14B, LSM3, LTBP2, LUC7L, LYRM1, LZIC, MADD, MAGED1, MAP1LC3A, MAP1LC3B, MAP2K1, MAP3K5, MAP4K2, MAPK9, MAPRE3, MARK2, MBD2, MBLAC2, MCM3AP, MCU, MDH1, ME1, ME3, MECR, MEOX2, MESD, MEST, MFN2, MGST3, MIGA2, MROH1, MRPL1, MRPL41, MRPL57, MRPS22, MRPS31, MRPS7, MT-ND2, MTCH1, MTDH, MTX2, MYD88, MYDGF, MYH11, MYO5A, MYO9B, MYRIP, NACAD, NAPB, NAPEPLD, NAPG, NCALD, NCDN, NCOA7, NCS1, NCSTN, NDRG1, NDRG4, NDUFA10, NDUFA11, NDUFA12, NDUFA13, NDUFA3, NDUFA5, NDUFA6, NDUFA8, NDUFA9, NDUFAB1, NDUFB1, NDUFB10, NDUFB3, NDUFB4, NDUFB5, NDUFB6, NDUFB7, NDUFB9, NDUFC1, NDUFC2, NDUFS1, NDUFS2, NDUFS3, NDUFS4, NDUFS6, NDUFS7, NDUFS8, NDUFV1, NDUFV2, NECAB1, NECAB2, NECTIN1, NEGR1, NEK9, NELL2, NES, NFASC, NFU1, NGEF, NIPAL3, NKIRAS1, NKRF, NLGN1, NOMO3, NPTX1, NPTXR, NSF, NUCB1, OCRL, ODR4, OGDHL, OGT, OLFM1, OMG, OPCML, OPTN, OSBPL1A, OXCT1, OXR1, PACS1, PACSIN1, PAK1, PBDC1, PCDHB11, PCLO, PCSK1N, PDE1A, PDE1B, PDE2A, PDHA1, PDHB, PDIA4, PDK2, PDK3, PDPK1, PDXP, PEX14, PEX5L, PFAS, PFKFB2, PFKP, PGBD5, PGD, PGGT1B, PGM2L1, PHACTR1, PHACTR2, PHF24, PHLPP1, PHRF1, PHYHIP, PI4KA, PIGU, PIK3C2A, PIN1, PITHD1, PITRM1, PKN2, PKP4, PLA2G6, PLCB1, PLGRKT, PLLP, PLPPR4, PLSCR1, PLXNA1, PLXNA4, PLXNB2, PNP, POFUT1, POFUT2, POGLUT1, POGLUT2, POGLUT3, POLDIP3, POLR1A, POLR2L, POMT1, PON2, PPFIA3, PPIB, PPM1H, PPM1J, PPP1R9A, PPP3CA, PPP3CB, PPP3R1, PRDX5, PREPL, PREX1, PRKAR2B, PRKCB, PRKCE, PRKCG, PRKCSH, PRMT3, PRNP, PRPS2, PRR5L, PRRC2A, PRTFDC1, PRXL2B, PSD3, PSME3, PSMF1, PTDSS2, PTPN12, PTPRN2, PTPRS, PUDP, PVALB, PYROXD2, QKI, QSOX1, RAB31, RAB33A, RAB39B, RAB3A, RAB3C, RAB3D, RAB5C, RAB8B, RABEP2, RABL3, RAD1, RAP1B, RAP1GAP, RAP1GAP2, RAP2A, RAPGEF2, RAPGEF4, RAPGEF5, RASAL1, RASAL2, RASGRF2, RASSF2, RBBP5, RBBP6, RBBP9, RBM3, RBM34, RBMXL1, RCN1, RECQL, REEP1, RELA, REPS2, RER1, RETREG3, RFK, RFT1, RGS17, RGS7, RMND1, RNF114, RNF185, ROGDI, ROMO1, RPH3A, RPIA, RPL29, RPL36AL, RPLP1, RPLP2, RPS19, RPS28, RPS6KA1, RRBP1, RTN4IP1, RYR2, SAA4, SARS2, SART3, SASH1, SBF1, SCAI, SCAMP1, SCAMP5, SCD5, SCN2A, SCN3B, SCO2, SDF2L1, SDHA, SEC23B, SEC62, SELENOF, SELENOK, SELENOM, SELENOW, SEMA4D, SEMA6A, SEPTIN3, SEPTIN5, SEPTIN6, SETDB1, SFXN3, SGIP1, SGSM1, SH3GL2, SH3GL3, SH3GLB2, SH3PXD2B, SHANK2, SHOC2, SLC12A5, SLC12A9, SLC17A7, SLC25A11, SLC25A14, SLC25A22, SLC25A4, SLC25A46, SLC2A13, SLC30A3, SLC35B2, SLC35B3, SLC39A7, SLC4A10, SLC6A9, SLC7A1, SLC7A14, SLC7A6OS, SLC8A1, SLC8A2, SMC4, SMPD3, SNAP25, SNAP91, SNCA, SNCB, SNCG, SNPH, SNW1, SNX13, SNX14, SNX30, SNX33, SNX4, SNX8, SOD3, SORBS2, SORL1, SOX9, SP7, SPRYD4, SPTBN2, SPTBN4, SPTLC1, SRCIN1, SRGAP3, SRI, SRP54, SRPRA, SST, STAM2, STAT3, STEAP3, STK32C, STK4, STMN1, STMN2, STX12, STX18, STX1A, STX1B, STXBP1, STXBP5, STXBP6, SUCLA2, SUCLG1, SULT4A1, SV2A, SV2B, SYN1, SYN2, SYN3, SYNGAP1, SYNGR1, SYNGR3, SYNPR, SYP, SYPL1, SYT1, SYT7, TAF15, TAGLN3, TAMALIN, TAMM41, TANC1, TANC2, TAOK3, TBCK, TCEA1, TCF4, TESC, TFAM, TFRC, TGOLN2, THNSL1, THUMPD3, TIMMDC1, TLCD3A, TMED2, TMED4, TMEM106B, TMEM126A, TMEM163, TMEM192, TMEM221, TMEM263, TMEM33, TMEM41B, TMEM65, TMEM9, TMT1A, TMUB1, TMUB2, TNC, TNPO1, TNR, TNS1, TOR1A, TPD52, TPPP, TPRG1L, TPST1, TRABD, TRIM3, TRIM32, TRIM56, TRIP10, TRMT112, TSPAN3, TSPAN31, TTC28, TTC7B, TTPAL, TUBA4A, TUBA8, TUBAL3, TUBB4A, TUBB4B, TUSC2, TWF1, TYRO3, UBE2V2, UBFD1, UBR7, UBXN4, UBXN6, UCHL1, UFSP2, UGGT1, UNC13A, UPF3B, UQCRC1, UQCRC2, UQCRFS1, URGCP, URM1, VAMP3, VAT1L, VAV2, VDAC3, VKORC1L1, VMA21, VPS26B, VSNL1, VWA5A, WASF1, WASHC2A, WBP11, WDR17, WDR37, WDR47, WDR5, WDR59, WDR7, WIPF1, XPO5, XPOT, YARS2, YBX1, YIPF6, YKT6, YWHAH, YWHAZ, ZBTB1, ZC3HAV1, ZFP36L2, ZFPL1, ZMIZ1, ZPR1, ZYX
Column: 13046_2024_3157_MOESM7_ESM.xlsx-GvsB-Gene_name

Paper: PMC11331741
